Paper: PMC5809686
Source: Rummagene, which extracts columns of genes from supplementary tables. Genes are given as human symbols even where the study used another organism, and not in the table's order.

Column: MCB.00457-17_zmb999101701sd2.xlsx-Differentially_Expressed_Common-Unnamed_2
Caption: Supplemental material
Genes (719): PPP4R4, N4BP1, TIPE1, GABBR2, BCL11B, H2BC17, DDR1, RORA, PRKCH, HERC2, GBP1, GJB6, FOS, H2AC8, SLC1A6, CTSS, AFAP1L2, WASHC4, RAVER2, OBSL1, H2BC11, ARMC10, SYNGR3, DNAI3, NPFFR2, LAMC2, CACNA1G, MAN1C1, ARL4C, FEZ1, UBQLN1, HMCN1, GREM1, COL8A1, RCBTB1, ZFP28, MICAL2, CYP39A1, IFIT5, LAMB3, CDH3, TTBK2, PIANP, KANK3, STK4, MEGF11, RPRD1A, SLC1A3, EDNRA, PROM1, ACY1, OBSCN, CCNA1, ERICH5, PRKAA2, EMP1, SULT1C4, ATOSA, PSD3, DKK3, USP12, ZNF568, H2AC17, LRCH1, PPP4R3B, EPG5, PNMA6A, KLHL14, GOPC, ICAM1, ZDHHC21, H2BC5, CLMP, BMERB1, SLC2A13, ACSL6, ZNF235, COL5A1, TRIM55, SPG7, IRF8, ETV5, GHR, VRK3, TIMM23B, RLF, PXYLP1, MCTP2, CBFA2T2, API5, AMN1, ESYT2, SLC26A2, PHF20L1, VWA5A, PLAU, STK38L, ATP9A, STC1, PCDH7, BBS2, CD46, IL17RD, BNC1, MAGEE1, ARL6, CXCL12, STX11, NES, HTRA1, SCUBE3, CDH13, XPR1, KLF7, TBC1D8, INTU, CRABP1, HSPA4L, SLCO3A1, ARHGEF4, GDF15, ANGEL2, MICAL3, HP1BP3, FBXO2, PDE8B, CRLF1, HSPA14, SPDL1, GALNT12, PRKCB, ATP11B, CERS6, DUSP6, TANC2, TRPC1, INHBA, ALOX5, AFDN, CHD5, TMEM154, FOSL1, CDC42, CLUL1, SRXN1, LRRN4, TNFRSF19, TCHH, NBPF8, GPR39, SP140L, WDR47, SLC25A30, UGT3A1, TCFL5, PNISR, GPLD1, PDXK, SQSTM1, UBXN7, EPB41L1, SETX, BRWD1, NUDT21, IFITM1, DDHD1, TM2D1, H2AC6, MAP6, TMEM65, NAP1L3, NEXMIF, HLA-B, LHX8, ASTN1, PAX5, TOP1, CCSER2, CXCL1, GABRQ, CAMSAP1, SLC16A5, AGO2, CXCL3, RPS6KA5, MAMDC4, JAG2, PGF, SPOCK1, KRTAP19-1, LYNX1, PTGS2, FCHSD2, USP9X, ULBP2, ITGB6, ARL5B, AKR1C3, HRH1, KIAA0930, CNOT6, RGS4, LY6H, GBP3, PPP1R12B, TUBB6, RFLNB, GSDME, INAVA, ISM1, DOK5, DMRT2, AHNAK2, CRACDL, LRRC17, NR2C2, SERPINB1, BAALC, AKAP13, RGS7, SPIN4, IRF4, APOE, ST3GAL5, PTGES, ATAT1, PDZD2, F2RL1, ERO1A, H1-2, UBE2D2, INTS6, MKLN1, ABAT, TAGLN3, KCNH2, IER3, H2AC14, ICE2, SHANK2, AQP11, H2BC21, NDUFS1, CSE1L, CNTNAP2, ANTXR1, GABRB3, CRACR2A, WDFY3, ANKRD12, ETS1, ASPHD2, VSTM4, KAT2B, FBXL20, SEMA3C, NT5E, GPC6, BLTP3B, UHMK1, KCNA2, PLEKHA8, GPNMB, DSTYK, SHC4, XRN2, CCDC71L, NHLH2, CXCL5, SOWAHC, SYT13, TBXT, FMN2, TNS1, PTPN3, SESN3, KNDC1, MLLT10, TIGAR, ACHE, CNPY1, RFX2, SLC60A1, PPP1R3C, FLNC, RAB40B, SFRP1, TMOD2, ANGPT2, DENND1A, RAP1GAP, HIVEP3, DACT3, SORL1, GDF7, STK17B, HPCAL4, SCN4B, ZNF365, BRAF, NFATC1, CALCB, HOOK3, THBS2, SBF2, GTF2H1, SLC18A2, C1R, ARMC8, ADCY2, IL11, HMGCR, DNAJC6, SMG1, MEGF9, STARD4, H2BC12L, PRICKLE2, IFIT1, SLC16A3, TRIM2, KIF1B, OXCT1, DPYSL4, PSMB9, HCFC2, DIS3, H2AC7, RAB39B, HPSE, F2RL2, MTCL3, MCHR1, ERICH1, CD69, CX3CL1, MTMR4, GRAMD1C, GPRC5A, TMEM200A, UBE2G2, SHC3, SIAE, KISS1R, ZDHHC13, TNFRSF10A, DLX1, H2AC15, ZFYVE28, FSD1, GK5, CALD1, FBXO22, SNX10, PDLIM4, DRAXIN, KLF10, GCNT2, TMEM68, DCLK1, PTX3, PITPNC1, CCL20, ADRB2, OLFM1, NFE2L3, CDC42EP3, FAM13C, CCNYL1, PLXDC1, BICD1, NAP1L2, NIPA1, FBXL13, N4BP2, RALGAPB, ATRX, H2AC16, TIAM2, TBC1D19, S1PR5, OLIG2, MAP7D2, GAREM1, PTBP2, ITGA2, TFAP2C, BIRC3, ATG2B, C2CD4A, PPP2R2C, RELCH, MAP2K6, FNDC5, PLCL1, SLC27A6, KIAA1549L, KCNG3, PPARA, PIK3CD, EML6, ARFGEF2, APLP1, ZNF846, RAB3B, HELB, TNNT1, GPRASP1, ENTPD1, TNF, FNIP1, IFITM3, RAB6B, CLMN, TRDMT1, CRIP2, HSPA1L, PDK1, FLT4, AMH, CD83, UBE2L6, PDZD8, ATP8A2, SCARB2, HSPA2, DDHD2, TIMP2, SHFL, CHRNB4, CDKN2D, NFKBIZ, PAX9, LZTS1, SELE, ITGA9, LCAT, PRKCA, NQO1, CXCL2, EED, CSTB, MDM2, MEAF6, FRZB, PDIK1L, DNM3, WASF3, ICE1, KIF21B, SPX, GBX2, TOP2A, CHRNA3, FSIP1, SBNO1, RETSAT, ZNF423, RIMS2, ASS1, GASK1A, ARL14, TMEFF2, MTMR9, IDH3A, CYRIA, NOD2, MKNK1, ANKRD44, SPRY4, TNFRSF9, ATOH8, DNMT3B, AQP3, ACTR2, ETV4, MED18, PIEZO2, UBASH3B, DRD1, CXCL8, SUSD4, SYNE1, RAB33A, CERS5, BIK, NR2E1, CORO1A, CALCA, CDC42BPA, TUBB2A, TRAM1L1, SPP1, LPL, KATNBL1, CYP2S1, CHST2, GAN, SHE, TTC23, FANCB, ZNF468, MOSMO, KCNMA1, CNTN1, B3GALNT1, GEM, FGF2, ZIC1, IL10RA, PHLDB2, PPL, GABBR1, CXCL10, PALM2AKAP2, NIPBL, TOMM34, ABCG1, SYT11, RYR2, ABR, DNER, AMER2, ADAM21, NF1, MAP4, MYZAP, PPP2R2B, SLFN12, RBM24, CDCP1, CPEB3, PPM1H, SPAG9, SYNC, MAFF, PDK4, SMIM17, FAM135A, ETV1, DGKH, INPP4B, CCNG2, EDEM1, PHLDA1, NMNAT2, EGR1, DOCK9, ATP1B3, HDAC9, CPT1A, FRY, OLIG1, RC3H2, WIF1, TPM3, ITGA4, ZNF654, PRRX1, HSPA12A, TUBB4A, ABHD2, CREBRF, CCDC181, NCKAP5, SSU72, H2BC9, STAT4, CHRNA9, BNIP3, ZNF518B, PER3, SGTB, RABEP1, NGEF, FREM2, GAP43, NMRK2, AKT3, MZT1, PAOX, ELAPOR1, MYOF, CNST, FOXRED2, PPP1R26, GPR87, CFAP46, CUX2, CAP2, SERPINB2, TRIL, TXNL1, TMTC3, RASGEF1A, KLC1, TGFA, PHACTR1, CXCL6, ENC1, CAMK4, NUP62, CGN, ELK4, THSD4, WNT16, RNASE4, EPHA2, CLIP4, CFAP91, MED14, AK9, H4C8, CCDC91, LIF, C7orf57, ST6GALNAC3, MRAP2, APOLD1, SIX3, ITGB8, CXXC4, ANKRD20A1, LRCH2, FBXL5, ADAM23, AMMECR1, GNAS, CCL2, STRN, B3GALT5, NOL4L, HTT, KIF3A, FLVCR2, PLAUR, RTN1, H3C4, KANK4, CLIP3, CD200, CCN2, ENO2, CDH1, SYT16, CEACAM1, ACSL3, ZNF25, AMPH, FRMD3, LRCH3, CHST15, EPS15L1, LGALSL, PLCB4, RUBCNL, RHEBL1, DUSP18, LGALS1, GALNS, JMJD6, IKZF1, MEGF10, LAYN, MAGI1, PCP4L1, CCNE2, TPPP3, TNFSF15, SELENOM, CUL4B, PRKDC, MYO5B, PACSIN1, KLC3, PI4K2A, FOXC2, LYST, ADGRV1, STYK1, CHST9, KIT, TCIM, B3GNT7, CYP24A1, RELB, B3GAT2, SLC2A3, SLC24A3, FRRS1L, SDC4, PRSS35, RIF1, PDP1, CRTAC1, ANKRD1, FDXR, TMEM38B, DCAF5, EEA1, RBP4, AFF4, ZNF114, CSGALNACT1, SLC4A8, PKP4, SEC62, HEATR3, TNFAIP3, LATS2, ITFG1, VAT1L, ATMIN, SLC25A40, SYTL2, AGAP1, FOCAD, EGR3, ABTB1

Column: MCB.00457-17_zmb999101701sd2.xlsx-Differentially_Expressed_Common-Unnamed_8
Caption: Supplemental material
Genes (475): MVB12A, PSME3, ST7, GATA6, SH3BGRL, CIZ1, MLST8, OPA3, TGFB1, NOTCH2, NAA10, CDKN2A, GPM6B, RPS21, RPL15, DPH5, GPATCH4, PABPN1, RCC2, NME4, AKT2, ABR, AGO3, ZBED3, MAVS, CHCHD10, MAZ, ATP6V0C, TNRC6C, MYLIP, CSK, NIPSNAP1, MAD1L1, MAGT1, ZFP36L2, ATP6V1A, DYRK1B, MRRF, TPK1, EIF3L, ZMAT2, KCNS3, POLR3F, AKAP19, NUCB1, PLAGL1, PSENEN, PBX2, PIK3R2, DDX52, LSM4, SIDT2, CWF19L1, NR6A1, CUTA, P3H3, ZDHHC5, EIF5A, PRKAR1B, RPS15A, AGBL5, LITAF, BTBD2, SLC25A6, TAF1D, MORN2, INO80B, WBP1, CABIN1, CTNS, PTBP1, RAD54L2, LRRC57, TFDP1, YTHDF1, ACP1, MACROD1, LEPROT, CSNK2A1, LAMTOR1, TOR1AIP2, NPM1, SNX11, COPS6, TOM1L1, TNRC18, YIPF1, PM20D2, LIPT1, FBRS, TIMP3, ACTR1A, RPP25L, UROS, RNF5, SMIM30, FZD3, SAMD4B, RALA, CPPED1, MTHFD2, IFTAP, TMEM115, ZBED11, PHACTR4, PRTG, USP15, SGPP2, LARP1, JUND, NACC1, IFRD2, ARL2, OGG1, ATRAID, MRPL50, HOXA9, CABLES2, ATG3, ZNF395, DRC9, ADGRL3, MAF, PTCD3, TLN1, SLC16A6, SDSL, EIF4EBP1, LAMTOR3, ERI1, KMT5A, CMTM7, POM121C, SLC2A4RG, IQCK, KHDC1, TEAD2, HAUS8, TBPL1, CALD1, ZCCHC8, FBXL18, OGFOD3, AP1S3, ARPC4, TNFRSF10D, TFDP2, EPHA3, CITED2, CS, ZNF431, FBRSL1, ADI1, IDH1, TMEM216, PRUNE2, C3orf38, INTS4, FAM89A, SLC35E1, VRK3, TMUB1, TAX1BP3, MTHFS, FBXL12, PEMT, ARAF, BPNT2, ANAPC15, TMEM177, METTL5, IMMP1L, LIX1L, PPP1R15A, RAB40C, TGFBR2, CLNS1A, FAIM, KLHDC3, SLIT2, PHF6, BCAT2, REPIN1, SUMF1, ELF4, FBXO16, LRRC8B, BCL7A, CDK6, PARP16, PCSK6, LAMP2, ITGB3BP, SNX1, GOSR2, KMT2D, ZNF616, SERINC5, GNG7, ANKRD13A, NFIA, ALG6, TMEM230, APEX1, RPL31, CDC42EP1, XK, TMEM259, PPP1R14B, G6PD, GMPS, TPGS2, EXT1, FCGRT, ILF3, SYPL1, CHLSN, CLPTM1, PAFAH1B2, NEDD4L, BACE2, HECTD3, SLC31A1, UGT8, NDUFB10, KRT222, RPL23, SP100, POM121, CTNND1, ZDHHC9, TMED4, SKI, GPS2, ZBTB4, CTSC, HOXB7, RPL28, PCED1A, TAF5L, KDELR1, AKT1S1, P2RX5, PSMF1, SPG21, DNAJC30, PNPO, TMUB2, LRCH3, ZBTB16, PEDS1, SNX17, CD81, RPL13A, FRA10AC1, KCTD20, UBN2, CNOT3, SCD, C1orf21, SGPL1, ERF, FKBP11, CECR2, AVEN, DYNLL2, MYC, SF3B6, DSC3, DYNC1LI2, ZDHHC16, MAPK3, NECTIN2, MRPS7, FASTK, NCKAP1, ZDHHC12, RXYLT1, TFAP2A, RNF150, CYB5A, SPATA17, ATP5IF1, KIAA0319L, CDK16, FBXL4, SDCBP, DERL3, SESN2, AP3S2, SLC35D2, ATG9A, ZNF581, SLC16A10, NUP153, PBLD, FOXF2, KLF11, CALML4, BCCIP, ATF6, HOXA7, SYNGR2, TRAPPC2, RTL8A, SSBP3, TAF10, APP, VANGL1, PAPOLG, MTA1, ETFRF1, TARBP2, KDELR2, H2AX, LY6E, CYB5R3, DCP1A, APCDD1, UBE2E3, PCTP, WASHC3, CINP, GATM, SLC44A1, SPRYD4, BSDC1, NABP2, NDUFS3, TMEM184B, CDIPT, LRATD1, KPNB1, ADIPOR2, CENPB, DCTN5, RABL6, COQ9, DCBLD2, BAG1, DSEL, SCAMP4, HSF1, MYL6B, GSPT1, INO80E, TIAL1, PTDSS1, NHEJ1, SERP1, RPL37, ZNF268, NUDT3, STMP1, RNF7, EPHA7, ATP5MC2, ESD, FKRP, ISCU, FNBP1L, HCN2, CALR, DRC8, OAZ3, SLC35A4, ZNF326, MRPL41, RTL8C, CDC34, REXO1, TMEM256, TPM1, PRAF2, ICAM3, QKI, SPACA9, FAM222B, NDUFA3, HOXA1, KRABD4, ALDOA, SHROOM3, TBC1D25, RAP1GAP2, RER1, SOX3, UBXN2A, ZFAND3, RCN1, ADAMTS17, ATP6V0E1, ADM, HIPK2, SCAP, SZRD1, IGDCC3, LHPP, WASF2, MSRA, ATF5, SOX11, CYP7B1, PEX10, NDUFV3, CKS1B, SCLT1, SEZ6L2, THAP2, GMPR2, FOXC1, SRM, CCDC97, CERS2, SLC22A23, IFT140, RDH11, MMAB, RUSF1, ZNF358, TXN2, SFXN1, FSCN1, TM9SF4, CFLAR, METTL6, ANAPC16, EMC3, TRIM14, LRIG3, ZMIZ2, PRR3, DENND4B, MTLN, CENPN, MARK2, RNF217, SAMD13, KCNAB2, MON1B, THRB, NSA2, SLC25A32, C1orf53, PHF19, APH1A, MPI, PPDPF, PRSS23, SYCE2, FAM234A, RHOG, ZNF689, SHISA5, SAR1B, TOR1AIP1, BCKDHB, VPS37C, NEK3, RRP36, NECTIN3, SMG7, SF3A2, SH3BGR, RBM42, PRKCSH, RAB5B, TPD52, TP53, IGF2BP1, SCAF1, NFATC1, RUNDC1, MBD1, H2AZ2

Column: MCB.00457-17_zmb999101701sd2.xlsx-Sheet1-Unnamed_3
Caption: Supplemental material
Genes (717): DRD1, PNMA6A, EPG5, SDC4, LIF, TPM3, TM2D1, ITGB6, SEMA3C, NAP1L3, EMP1, ERICH1, MRAP2, MCHR1, VSTM4, PGF, HTT, CDH13, ETV5, ATP11B, CYP2S1, LRCH3, FDXR, WIF1, CFAP91, GALNS, LRCH1, RAB33A, ADAM21, ATP8A2, ACTR2, LYST, GREM1, ATRX, ARMC8, TUBB2A, TBXT, RYR2, IL17RD, S1PR5, HELB, CLUL1, HOOK3, SPDL1, UBE2G2, NFATC1, BRWD1, CFAP46, CEACAM1, KCNH2, TBC1D19, PPL, TCHH, AGAP1, H1-2, TNNT1, AQP11, CNTN1, GCNT2, PAX5, SELENOM, GJB6, SPAG9, HPCAL4, KANK4, HSPA2, H2AC15, RIF1, DDHD2, TNFRSF9, ASPHD2, CDC42BPA, LY6H, ARHGEF4, KIT, BCL11B, OBSL1, TTBK2, KANK3, ATOSA, KIAA0930, LAMB3, CHRNB4, APOLD1, MEGF10, RIMS2, CLMP, JMJD6, SIAE, FAM13C, SBF2, ZNF25, FRZB, GABBR2, PLEKHA8, SLC2A3, PDK4, B3GNT7, GRAMD1C, FCHSD2, CRLF1, LZTS1, PLCL1, GK5, TMTC3, ANKRD12, PSMB9, MTMR9, GPRASP1, GBP1, CPT1A, EED, ASTN1, ANTXR1, THBS2, DPYSL4, ZFYVE28, RAB40B, PPP2R2B, SPX, CD69, MAP2K6, CDKN2D, SLC16A5, PPARA, NQO1, SPIN4, KIF3A, SOWAHC, PRKCA, MAP4, PRKCB, CCDC181, CDCP1, H2AC17, SYNC, CYP39A1, SP140L, PPP4R4, TMEM200A, CXCL1, KCNA2, VRK3, SELE, ATMIN, SYTL2, STK17B, TMEM65, ATAT1, C7orf57, ITGA4, CORO1A, RAP1GAP, STK4, ANKRD1, FBXO22, SCUBE3, MED18, SPOCK1, BNIP3, HCFC2, NUP62, ADRB2, ETV4, RTN1, SLC1A6, NOD2, TMEFF2, RALGAPB, C2CD4A, HSPA4L, EPHA2, DSTYK, CNTNAP2, EPS15L1, SPG7, KLF10, RNASE4, ZNF114, ATP1B3, CCNE2, JAG2, RGS4, CCSER2, ICAM1, DIS3, PDXK, HSPA1L, MYZAP, SLC25A30, PDE8B, ADAM23, FBXO2, HTRA1, AGO2, NFKBIZ, OLIG1, KNDC1, NIPBL, SHE, UBQLN1, GPRC5A, MAFF, RFLNB, CHD5, TMEM68, USP9X, RORA, PER3, DUSP6, ASS1, ZNF846, NR2E1, CHST2, ESYT2, DDR1, B3GAT2, STYK1, IL11, PALM2AKAP2, PKP4, TNS1, ABHD2, PDZD2, RC3H2, MAGEE1, KLC3, WNT16, PRKCH, PLAUR, CXCL3, TMEM154, CHST15, HRH1, H2AC7, CLIP4, MAGI1, EML6, RGS7, EDEM1, INTS6, IRF4, SERPINB1, OLIG2, MLLT10, KRTAP19-1, RHEBL1, SHC4, GDF15, PIANP, HP1BP3, ABR, GEM, AMMECR1, WDFY3, DENND1A, SBNO1, ICE1, SLCO3A1, PRKAA2, FRRS1L, SLC2A13, STK38L, ITGA9, CLMN, MICAL3, SCN4B, PLAU, PTPN3, TAGLN3, SNX10, GPR39, INPP4B, KAT2B, NMRK2, CDH3, TIPE1, GDF7, KATNBL1, CAMSAP1, TMEM38B, CHRNA3, ARL5B, RAB3B, GOPC, AKAP13, KCNG3, ST3GAL5, LAYN, UBXN7, PRSS35, NHLH2, FNIP1, PROM1, RAB6B, ZIC1, HIVEP3, SHANK2, PSD3, CRIP2, BICD1, ARL4C, CCL20, ERICH5, KLC1, GHR, SLC60A1, TNFSF15, H2AC14, DGKH, CACNA1G, CRABP1, SFRP1, GPR87, BBS2, AFDN, GTF2H1, GAN, ACY1, TBC1D8, CNST, SYNGR3, GAP43, APLP1, MKNK1, NUDT21, ST6GALNAC3, HMCN1, CHRNA9, GABRQ, ARMC10, NIPA1, AFAP1L2, PDZD8, TOMM34, UBASH3B, H2BC11, CALCA, CRTAC1, H2BC12L, NGEF, VWA5A, IFIT1, TIAM2, ANGPT2, ACSL6, CCNA1, GALNT12, DCLK1, PCDH7, NFE2L3, TTC23, ENTPD1, AKR1C3, ARL6, ITGB8, LPL, UBE2D2, CDC42EP3, FOXC2, FMN2, CPEB3, KCNMA1, GASK1A, CCN2, STC1, BNC1, GPNMB, MDM2, ZNF568, EEA1, MYOF, RFX2, UGT3A1, INTU, B3GALT5, H2BC9, GBP3, MTMR4, LRRN4, TPPP3, F2RL1, TCIM, HDAC9, TGFA, PLCB4, DKK3, ELK4, STRN, IRF8, INHBA, CREBRF, CYP24A1, XRN2, NES, TRDMT1, FBXL20, STARD4, CALCB, SRXN1, PIEZO2, AQP3, WDR47, NMNAT2, DOK5, OBSCN, CHST9, RPS6KA5, PRICKLE2, BIRC3, MYO5B, CUL4B, PDK1, DCAF5, KLHL14, PPP1R26, TCFL5, ISM1, SLC18A2, THSD4, PRRX1, RETSAT, PPP4R3B, FAM135A, ANKRD44, CCNG2, CERS6, PDLIM4, GBX2, CXCL6, ACHE, RAVER2, FGF2, NEXMIF, TUBB4A, TANC2, AKT3, PI4K2A, SLFN12, PIK3CD, SESN3, TMOD2, LATS2, VAT1L, ZFP28, TRPC1, GAREM1, DNER, DOCK9, ZNF365, ZNF423, PTX3, FSD1, DACT3, FLNC, NDUFS1, COL5A1, MAMDC4, PTGES, CSE1L, B3GALNT1, CCDC91, IFITM1, TIMM23B, MEGF9, WASHC4, RBM24, SGTB, AFF4, LYNX1, RPRD1A, IER3, RELCH, H2AC6, CCDC71L, SYNE1, FEZ1, FOS, CBFA2T2, PPP1R3C, ITFG1, MAP6, ICE2, FNDC5, N4BP1, SLC16A3, DNAJC6, LRCH2, MCTP2, TNFAIP3, ETS1, ZDHHC21, FLVCR2, PCP4L1, KIAA1549L, DNMT3B, ZDHHC13, IL10RA, ARL14, ERO1A, CLIP3, TOP1, H2BC17, LCAT, FSIP1, INAVA, PACSIN1, FOCAD, SUSD4, EDNRA, CXCL12, PHLDB2, RABEP1, MOSMO, CXCL10, ANKRD20A1, TUBB6, FLT4, SLC26A2, SEC62, H2AC8, HPSE, GPC6, MKLN1, PLXDC1, CXCL5, DNAI3, CXXC4, ENC1, PDP1, GNAS, SULT1C4, MICAL2, AMH, DDHD1, SCARB2, TRIM2, RCBTB1, UBE2L6, PXYLP1, MAN1C1, CDH1, TNFRSF19, HSPA14, C1R, EGR3, CAP2, PTBP2, DNM3, PAX9, SIX3, MED14, LHX8, CRACDL, ALOX5, KIF1B, MEAF6, CD200, ATOH8, PAOX, PTGS2, FREM2, CSTB, SMIM17, SERPINB2, PDIK1L, KIF21B, SETX, CCNYL1, H2AC16, SSU72, H4C8, ABTB1, CDC42, SHFL, DMRT2, COL8A1, BRAF, ZNF654, AK9, APOE, GABBR1, EPB41L1, AMPH, NR2C2, TIGAR, EGR1, NT5E, ATG2B, TNF, H2BC5, API5, DRAXIN, GABRB3, ANGEL2, TRIL, PPP2R2C, ADCY2, LGALS1, PHLDA1, RUBCNL, ABCG1, CAMK4, BAALC, TRIM55, ITGA2, N4BP2, RASGEF1A, AMN1, TRAM1L1, TXNL1, CNOT6, ZNF518B, F2RL2, MTCL3, TFAP2C, ELAPOR1, SYT11, SMG1, FRY, ULBP2, TOP2A, HLA-B, FOXRED2, HEATR3, LGALSL, IKZF1, ETV1, SLC25A40, ARFGEF2, CUX2, CYRIA, STX11, ACSL3, RAB39B, TNFRSF10A, SLC24A3, RELB, PITPNC1, BMERB1, PPM1H, PRKDC, ENO2, FRMD3, NOL4L, SYT16, GPLD1, NCKAP5, CTSS, CXCL8, CX3CL1, CD83, HSPA12A, SQSTM1, MAP7D2, IFIT5, ZNF468, FOSL1, OXCT1, FBXL5, STAT4, IFITM3, SORL1, TIMP2, GSDME, PPP1R12B, FANCB, UHMK1, RBP4, ATP9A, PNISR, OLFM1, ADGRV1, WASF3, ZNF235, FBXL13, LAMC2, CALD1, SLC1A3, CNPY1, BLTP3B, HERC2, PHACTR1, MEGF11, NAP1L2, CGN, XPR1, SPRY4, DUSP18, PHF20L1, SHC3, CERS5, KLF7, SLC27A6, NPFFR2, CRACR2A, CD46, SPP1, SYT13, NF1, NBPF8, ABAT, MZT1, CSGALNACT1, AHNAK2, CCL2, DLX1, USP12, AMER2, LRRC17, CXCL2, RLF, IDH3A, HMGCR, SLC4A8, H2BC21, BIK

Column: MCB.00457-17_zmb999101701sd2.xlsx-Sheet1-Unnamed_4
Caption: Supplemental material
Genes (713): CDC42, PITPNC1, WASF3, CXCL6, MAMDC4, H2AC14, SRXN1, LGALS1, GABBR2, CSE1L, FRRS1L, PIEZO2, NFATC1, CTSS, KLC1, GTF2H1, GSDME, OBSCN, ELK4, TPM3, ATP9A, PDE8B, TCIM, CD69, SELENOM, CD46, MDM2, INHBA, KATNBL1, TMEFF2, TBC1D19, ADCY2, CAP2, FRMD3, RTN1, GNAS, SCUBE3, SPP1, SGTB, TBXT, NUDT21, FLT4, ZNF518B, KANK4, STC1, TNFRSF10A, PCDH7, RASGEF1A, ISM1, CGN, FAM13C, KLF10, EMP1, FRZB, H3C4, ABCG1, DACT3, UBASH3B, PDLIM4, ZNF568, PLCB4, PTPN3, TXNL1, RAB40B, SPDL1, PPP2R2B, PLAUR, RELCH, INAVA, EEA1, SPX, CD83, ELAPOR1, SESN3, ARHGEF4, SPG7, LRRC17, AQP3, GAN, ACTR2, CCDC181, DCLK1, RC3H2, DDHD2, ZFP28, SBNO1, ARL4C, THBS2, CNTN1, SLC1A6, MLLT10, LRRN4, ITGA4, TCHH, PPP1R12B, NEXMIF, ATP11B, GASK1A, KLC3, MYO5B, LGALSL, MAGI1, FNDC5, SYNE1, CRACR2A, MED18, KNDC1, HTT, CBFA2T2, RAVER2, ZNF235, CALCB, ZNF468, ATAT1, ARL14, TMEM154, CPEB3, HEATR3, HELB, MRAP2, PHLDA1, PXYLP1, ENC1, ZDHHC13, PTBP2, TGFA, LRCH2, KRTAP19-1, EED, EDNRA, AMN1, PLEKHA8, MCTP2, ATRX, CYP24A1, ATP8A2, AGO2, TRIL, HERC2, MAP4, KIF1B, GABBR1, PACSIN1, FREM2, ANKRD1, PHACTR1, TPPP3, TMOD2, CNTNAP2, UBE2L6, ADAM23, SLC16A3, IRF8, API5, MICAL3, CRLF1, MAFF, PRKCH, PRKDC, IDH3A, F2RL2, MYZAP, CSTB, ENO2, EGR3, FDXR, FMN2, SDC4, H2BC9, FEZ1, PHF20L1, DNM3, ARFGEF2, TUBB4A, CX3CL1, GBX2, PNMA6A, NPFFR2, H2AC7, NDUFS1, GPLD1, BLTP3B, TTC23, CCNA1, GABRQ, DGKH, RGS7, ABTB1, ESYT2, HIVEP3, NGEF, CYP2S1, PPP1R3C, GALNS, BMERB1, RABEP1, PDZD8, CNST, AMH, B3GALNT1, EPHA2, CHST15, TRIM55, TNFAIP3, CD200, ERO1A, SLC25A30, CHRNB4, CHST9, COL5A1, SMG1, CXXC4, MOSMO, APLP1, C1R, ZNF423, PRSS35, HSPA1L, CDC42BPA, GBP1, ICE1, CPT1A, LAMC2, CXCL3, MAP6, RHEBL1, PPP4R3B, PER3, RFLNB, WDFY3, GALNT12, SLC18A2, ITFG1, GPNMB, CYRIA, N4BP1, RPRD1A, ASS1, SHC3, TIPE1, BBS2, TNNT1, TMEM65, IFITM1, LZTS1, H2AC8, ANKRD12, SP140L, SLC25A40, PLCL1, MAP2K6, GABRB3, CRTAC1, NIPA1, STARD4, HSPA4L, KANK3, SEC62, ANKRD20A1, NFE2L3, DOCK9, SIAE, ANKRD44, PRICKLE2, CRIP2, SLC26A2, TRDMT1, VWA5A, GDF15, ITGA2, ALOX5, TNFRSF9, AKT3, SYT13, DSTYK, DKK3, SCN4B, SNX10, SLC2A3, NES, MAN1C1, GOPC, CXCL5, SLC2A13, INTU, GPRASP1, LYNX1, PIANP, NT5E, FRY, STRN, ARL5B, SLC60A1, FSIP1, MEGF11, NQO1, KIF3A, INTS6, GRAMD1C, MED14, SHFL, TNS1, XRN2, PPP4R4, LRCH1, SPRY4, TMTC3, GAP43, PNISR, CDC42EP3, OLIG2, OXCT1, ZDHHC21, ADRB2, TFAP2C, KIAA1549L, NF1, RFX2, COL8A1, AMMECR1, STYK1, PHLDB2, GJB6, ADAM21, TIGAR, CXCL2, SFRP1, CACNA1G, PIK3CD, WIF1, SPOCK1, GBP3, NFKBIZ, HSPA14, HRH1, GEM, EPG5, MTMR4, NOL4L, ZNF654, NUP62, MAP7D2, CHRNA9, AMPH, H2AC6, PI4K2A, SEMA3C, TMEM200A, TRPC1, CXCL1, STK4, LIF, CNPY1, BIRC3, TMEM68, CRABP1, HSPA2, ABHD2, ERICH1, H2AC16, NCKAP5, C2CD4A, H2AC15, DNMT3B, LCAT, TRAM1L1, KIT, ACHE, IL11, XPR1, ST3GAL5, TNFRSF19, TNFSF15, STK38L, FOCAD, SBF2, APOLD1, VAT1L, ARMC8, HTRA1, ETV5, RBP4, PPP2R2C, TAGLN3, ETV4, CLIP4, DOK5, PPL, BNC1, ETS1, BNIP3, PTGES, ETV1, SPAG9, SERPINB1, SOWAHC, SHE, CNOT6, CXCL12, THSD4, SLC27A6, GPRC5A, B3GAT2, DNER, KLF7, CLUL1, SHC4, DDR1, CCNG2, UGT3A1, CERS5, GPR87, CXCL10, HPCAL4, ANTXR1, RNASE4, DRAXIN, ARL6, FGF2, MAGEE1, TOMM34, SYNGR3, CHRNA3, NMRK2, RAB33A, AKAP13, TRIM2, PLAU, CCL2, FBXO22, FOXC2, CDH13, RUBCNL, SULT1C4, STAT4, MCHR1, CYP39A1, PAOX, SLC16A5, PRRX1, AFDN, TBC1D8, SLFN12, TOP2A, PROM1, STK17B, INPP4B, ABR, PRKCB, UBXN7, PTX3, MZT1, AGAP1, TUBB6, DNAJC6, PLXDC1, ABAT, LPL, CAMSAP1, FLVCR2, DUSP18, CXCL8, BICD1, NMNAT2, CDCP1, CALD1, EGR1, FNIP1, DPYSL4, KLHL14, FBXL5, CCNE2, USP12, ICAM1, FAM135A, KISS1R, IER3, DDHD1, IFIT1, BIK, CALCA, FLNC, HSPA12A, ZNF365, JMJD6, NHLH2, LATS2, MICAL2, CCNYL1, NIPBL, NOD2, TM2D1, CORO1A, OLFM1, H2BC21, TMEM38B, KIAA0930, RORA, CLMN, KCNG3, RAB39B, CCDC71L, ARMC10, ASTN1, AK9, ACY1, SLC24A3, ITGA9, S1PR5, PDK1, B3GNT7, FBXO2, HCFC2, ZNF114, CCDC91, RIMS2, RIF1, PDP1, ENTPD1, PPARA, UBQLN1, NAP1L3, RAB3B, DUSP6, UHMK1, PAX9, EML6, RYR2, OBSL1, HLA-B, H1-2, APOE, AFAP1L2, RAP1GAP, ATG2B, SYNC, FCHSD2, RETSAT, ST6GALNAC3, LAMB3, FBXL20, PGF, BAALC, AKR1C3, SUSD4, ATOSA, WDR47, UBE2D2, RPS6KA5, JAG2, FSD1, PDIK1L, LHX8, LY6H, ZFYVE28, WASHC4, TIAM2, HMCN1, SMIM17, EPS15L1, LRCH3, ATMIN, CHD5, PAX5, SCARB2, GDF7, PKP4, HPSE, SORL1, GK5, FOSL1, OLIG1, CERS6, ITGB8, SLC1A3, CSGALNACT1, MEGF9, NR2E1, KCNH2, SHANK2, CDH1, CCL20, GCNT2, IKZF1, KIF21B, AHNAK2, IFITM3, SLC4A8, SLCO3A1, HDAC9, IRF4, PPM1H, TCFL5, TIMP2, MYOF, KCNMA1, FBXL13, CCSER2, VSTM4, FANCB, EPB41L1, ZIC1, CHST2, CRACDL, DRD1, SERPINB2, UBE2G2, ANGEL2, RLF, FOXRED2, IFIT5, ATOH8, GREM1, FOS, CDH3, HOOK3, DMRT2, SYT16, GHR, CEACAM1, F2RL1, GAREM1, MKNK1, KAT2B, CLIP3, EDEM1, CCN2, PCP4L1, VRK3, SQSTM1, C7orf57, NAP1L2, H2BC12L, PTGS2, TANC2, AMER2, SYTL2, DNAI3, H2BC11, ZNF846, STX11, N4BP2, CDKN2D, RAB6B, TNF, SIX3, DCAF5, CFAP91, USP9X, ZNF25, TOP1, TUBB2A, ICE2, LYST, ULBP2, MTMR9, GPC6, SYT11, CAMK4, SELE, DLX1, GPR39, ADGRV1, H4C8, AFF4, BRWD1, MEAF6, SSU72, IL10RA, BRAF, PSMB9, KCNA2, CUX2, RBM24, SETX, DENND1A, MKLN1, ERICH5, H2AC17, RGS4, CUL4B, PDZD2, PRKCA, LAYN, MEGF10, PRKAA2, PDXK, WNT16, ITGB6, RELB, ACSL6, DIS3, RCBTB1, TIMM23B, HMGCR, PPP1R26, TTBK2, SPIN4, CREBRF, IL17RD, NBPF8, ASPHD2, PSD3, AQP11, PDK4, PALM2AKAP2, ATP1B3, HP1BP3, MTCL3, H2BC17, ACSL3, NR2C2, CFAP46

Column: MCB.00457-17_zmb999101701sd2.xlsx-Sheet1-Unnamed_9
Caption: Supplemental material
Genes (6): ANGPT2, H2BC5, B3GALT5, BCL11B, CLMP, RALGAPB
